Paper: PMC9816522
Source: Rummagene, which extracts columns of genes from supplementary tables. Genes are given as human symbols even where the study used another organism, and not in the table's order.

Column: 41392_2022_1291_MOESM2_ESM.docx-1-Up-regulated_proteins
Caption: to 70 years old, median age 58 was performed (Table 1 and Supplementary Table **S1**)  Supplemental material
Genes (294): ABCA2, ACAA2, ACADM, ACAT1, ACOT13, ACOT7, ACTA1, ACTB, ADGRG1, ADPRS, AGFG1, AK1, ALDH1B1, ALDH2, ALDH8A1, AMPH, AOAH, APOD, ARF3, ARHGAP1, ARHGAP44, ARID2, ATP12A, ATP2B3, ATP5F1C, ATP5IF1, ATP5PF, ATP6V1G2, BANF1, BASP1, CAB39L, CACNB3, CADM3, CADPS, CAMKV, CANX, CAP1, CCDC6, CCT8, CD44, CD59, CD81, CDC42, CEND1, CFL1, CFL2, CHD6, CIBAR2, CISD1, CMPK1, CNOT2, COX4I1, COX6B1, COX6C, CRKL, CRYAB, CSRP1, CSTB, CYB5B, CZIB, DAO, DBI, DDAH1, DDT, DDX5, DECR1, DNAJA1, DNAJA4, DNAJC5, DNAJC6, DNAJC8, DPYS, DPYSL4, DYNC1LI2, DYNLL1, ECI1, EEF1A1, EEF1D, EHD3, EIF4A2, EIF5A, ENO1, ERH, ERI3, ERP29, ESD, FAHD1, FGA, FHL1, FKBP8, FN3K, FXYD6, GAP43, GLOD4, GLRX3, GLTP, GLUD1, GLUL, GNG2, GOLGA2, GPHN, GPX4, GRHPR, GSPT1, GUK1, H1-3, H1-4, H2BC13, HDGFL3, HEBP1, HIBADH, HMGB1, HNRNPA3, HNRNPD, HNRNPK, HNRNPL, HNRNPR, HSPA1L, HSPA8, IARS2, IDH2, INPP1, ITGAE, KGD4, KIAA0513, KIF5B, KRT4, KRT73, LANCL2, LAP3, LGALS1, LTA4H, LYN, MACF1, MACROD1, MANSC4, MAP1A, MAP2K2, MAP4, MAP7D1, MARCKS, MARCKSL1, MBP, MDH1, MICOS10, MOBP, MPC2, MT-ATP8, MT-ND2, MYG1, MYL6, NAPG, NAXE, NCALD, NCAM1, NDRG4, NDUFA3, NDUFA7, NDUFB3, NDUFV2, NECAB1, NEDD8, NKTR, NKX2-8, NPC2, NPY, NRAS, NRCAM, NUTF2, OAS3, OCIAD1, OPTN, OSBP, PAFAH1B1, PAICS, PALM2AKAP2, PCBP2, PEBP1, PFDN1, PFKP, PFN1, PGAM1, PGAM2, PGK1, PITPNA, PLD3, PLIN3, PLP1, PPFIA1, PPIA, PPIAL4G, PPP1CC, PPP2CA, PREPL, PRNP, PRPSAP2, PRXL2A, PSAP, PSD3, PSEN1, RAB10, RAB3C, RAC2, RALA, RANBP1, RAP1B, RAP1GDS1, RAP2A, RBBP4, RBMX, REEP2, REEP5, RPL11, RPL29, RPLP0, RPLP1, RPLP2, RPS15, RPS20, RPS27A, RPS27L, RTN1, RTTN, RUFY3, S100A1, S100A16, S100B, SAR1A, SF3B1, SGTB, SHTN1, SKP1, SLC17A7, SLC1A2, SLC1A6, SLC25A4, SLC25A6, SNCA, SNCB, SNCG, SNRPA1, SNX3, SOD2, ST13, STAT1, STIM1, STMN2, STX4, SUCLA2, SUCLG1, SVIP, SYNGR1, SYNPO, SYNPR, SYP, SYT1, TAF15, TARDBP, THY1, TIMM13, TIMM22, TMEM205, TMEM275, TMSB10, TMSB4X, TMT1A, TOMM22, TOMM70, TPD52L2, TPI1, TPM2, TPT1, TSLIG3A, TSR2, TTN, TUBA1C, TUBAL3, TUBB1, TUBB8, TXNDC17, TXNRD2, UBE2N, UBE2V2, UTP20, UXT, VAPA, VAPB, VDAC3, VIPR1, VPS29, YTHDC2, YWHAG, YWHAQ, ZYX

Column: 41392_2022_1291_MOESM2_ESM.docx-1-Down-regulated_proteins
Caption: to 70 years old, median age 58 was performed (Table 1 and Supplementary Table **S1**)  Supplemental material
Genes (273): ACOT1, ADAM11, ADAM23, ADCY1, ADGRL3, ADRM1, ADSL, AGO1, AGRN, ALKBH4, ANKH, ANXA11, ANXA4, AP2A1, AP2M1, ARFIP2, ARHGEF12, ARHGEF4, ASRGL1, ATG5, ATP2C1, ATP5F1A, ATP5F1E, ATP9A, BCAN, BLTP1, BRINP1, BRINP2, BTN2A1, BZW2, C11orf68, C9, CA11, CACNA2D3, CACNG3, CAMSAP2, CARHSP1, CAVIN1, CCDC47, CCT5, CD38, CDH20, CDH6, CDK18, CDK5RAP3, CETN2, CHCHD6, CHD4, CHP1, CISD2, CLSTN1, CNOT1, COMMD10, COMMD2, COMMD5, COPS7A, CPNE5, CREG1, CRTAC1, CTBP1, CYTH2, DCPH1, DCPS, DCXR, DENND4B, DHRS11, DNAJB11, DNAJC12, DOCK3, DOCK5, DPP10, EBNA1BP2, EDC4, EEA1, EGFR, EIF2B5, EIF3M, EIF6, EPHX2, ERO1A, ERP44, EVI5L, EXOC4, EXOSC6, FAM234B, FAM81A, FSCN1, GCDH, GFRA2, GHDC, GNS, GOLGA7B, GOT2, GPR37L1, GRIN1, GRIN2A, GRM2, GRM3, GRSF1, GSS, GUCY1A2, H4C1, HARS1, HECW2, HEXB, HUWE1, INPP4A, INPP5F, INPPL1, IQGAP1, IRGQ, ITGA3, ITIH5, KCNA2, KCNAB1, KCTD12, KCTD21, KNDC1, KSR1, LDAH, LIN7B, LINGO1, LNPEP, LRFN3, LRG1, LRP1, LRP1B, LRRC7, LRRC75A, LSM3, LUC7L3, LUM, LYRM4, LYZ, LZIC, MAL2, MAP4K4, MBLAC2, MCTS1, MCU, MESD, MFN1, MKLN1, MKRN2, MON2, MRI1, MRPL19, MRPS34, MRTO4, MT-ND5, MTM1, MVD, NCAN, NDUFAF3, NECAP2, NECTIN1, NENF, NIPSNAP3B, NOMO3, NRP2, NRXN1, NSFL1C, NTMT1, NUDCD2, NUDT16, NUP210, OPHN1, PAAF1, PAK5, PCDH10, PCYOX1L, PDE4DIP, PDXP, PGAM5, PGM2L1, PGRMC2, PGS1, PHF20L1, PIGS, PKP4, PLA2G4C, PLCB1, PLCL2, PMM1, PP2D1, PPM1F, PPP1R12C, PRDX4, PRRT3, PSMA4, PSMB5, PSMB6, PSMD5, PTPRD, RAB17, RAB2A, RAB4B, RABGGTA, RACK1, RASGRP2, REEP6, RFTN1, RILPL1, RIMOC1, RPL13, RPL13A, RPL15, RPL26, RPL35A, RPL7, RPP30, RPS14, RPS16, RPS28, RRAGC, RTN4R, SCFD1, SCLY, SELENOM, SERPINC1, SERPINI1, SKIC2, SLC12A5, SLC30A3, SLC4A10, SLC4A8, SLC60A1, SLC6A7, SMC1A, SNRPD2, SOD3, SPON1, SRP68, SSB, STX8, SUOX, SYNJ2BP, TAF9, TAOK2, TBC1D13, TESC, THBS1, TIGAR, TM7SF2, TM9SF4, TMEM132A, TMEM201, TMEM50A, TMEM9B, TMPPE, TOMM7, TRAPPC1, TRAPPC6B, TRIM46, TRIO, TSC2, TSN, TTC38, UBL4A, ULK3, UPF1, VPS26B, VPS26C, VPS35L, VPS41, VPS51, VWA5A, WASF3, WASHC2A, WDR11, WDR91, ZNRD2, ZYG11B
